Gene lists read by software from the paper's tables and supplementary files (Rummagene). Names were converted to human gene symbols, whatever the organism studied; row order is not kept.

Genes (5): SOCS3, PSMB8, CP, AGT, CFB
Column: 40618_2021_1693_MOESM1_ESM.docx-0-Diabetes-associated_DEGs; 40618_2021_Article_1693.nxml--Diabetes-associated_DEGs
Caption: Supplementary file1 (DOCX 5890 KB)

Genes (27): SAMD11, APOL6, SYNDIG1L, MAP6D1, SOCS3, GADD45G, SERTM1, AKR1B10, CP, PSMB8, NLRC5, C8B, CEBPD, AGT, TMEM236, TACR1, CFB, VNN2, EVA1A, SUCNR1, BBLN, HPX, PKHD1L1, CHRD, CXCL2, SERPINA3, UNC5CL
Column: 40618_2021_Article_1693.nxml--Gene_symbol; 40618_2021_Article_1693.nxml--Gene_name
Caption: negative Minimum Free Energy (MFE) calculations suggested a favorable interaction of CoV-tar-miRNAs (hsa-miR-298, hsa-miR-3925-5p, hsa-miR-4**6**)  Minimum Free Energy (MFE) of CoV-tar-miRNAs with the SARS-CoV-2 UTRs and Diabetes-associated host cell’s mRNA targetsSOCS3CPAGTSOCS3aCPa

Paper: PMC8527307
